Paper: PMC12384272
Source: Rummagene, which extracts columns of genes from supplementary tables. Genes are given as human symbols even where the study used another organism, and not in the table's order.

Column: cells-14-01255.nxml-Table_1-Gene_Name
Genes (15): ACSS2, FASN, GLS, HK2, HMOX2, LDHA, METAP1, PKM, RPL4, SLC16A1, SLC1A5, SLC25A1, SLC25A3, SLC25A39, SLC7A5
